Source: Rummagene, which extracts columns of genes from supplementary tables. Genes are given as human symbols even where the study used another organism, and not in the table's order.

Genes (2466): A2M, ABAT, ABCA1, ABCA13, ABCA2, ABCA3, ABCA7, ABCB1, ABCB4, ABCB8, ABCC1, ABCC10, ABCC2, ABCC3, ABCC4, ABCC5, ABCC6, ABCG1, ABCG2, ABHD12, ABHD16A, ABI3BP, ABL1, ABL2, ACACA, ACACB, ACE, ACKR1, ACLY, ACP1, ACP2, ACP3, ACP5, ACP6, ACRBP, ACTN1, ACTN4, ACVR1, ACVR1B, ACVR1C, ACVR2A, ACVR2B, ACVRL1, ADA, ADA2, ADAM10, ADAM12, ADAM17, ADAM23, ADAM28, ADAM8, ADAM9, ADAMDEC1, ADAMTS1, ADAMTS10, ADAMTS13, ADAMTS17, ADAMTS2, ADAMTS4, ADAMTS5, ADAMTS6, ADAMTS8, ADAMTSL4, ADGRE2, ADGRE3, ADGRG1, ADGRG3, ADGRL1, ADH5, ADHFE1, ADK, ADM, ADM2, ADORA1, ADORA2A, ADORA2B, ADORA3, ADRA2A, ADRB1, ADRB2, AEBP1, AGA, AGER, AGGF1, AGPAT2, AGRN, AGRP, AHCY, AHR, AIMP1, AKR1A1, AKR1B1, AKR1C1, AKR1C2, AKR1C3, AKT1, AKT2, AKT3, ALCAM, ALDH16A1, ALDH1A1, ALDH1A2, ALDH1B1, ALDH2, ALDH3A2, ALDH3B1, ALDH4A1, ALDH5A1, ALDH6A1, ALDH7A1, ALDH8A1, ALDH9A1, ALOX12, ALOX15, ALOX15B, ALOX5, ALOX5AP, ALPL, AMD1, AMH, AMPD3, AMY2B, ANG, ANGPT1, ANGPT2, ANGPTL6, ANKK1, ANPEP, ANTXR2, ANXA1, ANXA2, AOAH, APAF1, APEX1, APH1A, APH1B, APOA2, APOBEC3A, APOBEC3G, APOD, APOL1, APOM, APP, AQP1, ARNT, ARSA, ARSG, ASGR1, ASIC1, ASIC3, ATF1, ATG4B, ATG4C, ATIC, ATM, ATP1A4, ATP1B1, ATP1B2, ATP1B3, ATP2A1, ATP2A2, ATP2A3, ATP2B4, ATP2C1, ATP2C2, ATP7B, ATR, ATRAID, ATRN, AURKA, AURKB, AURKC, AXIN2, AXL, AZIN1, B2M, B4GALT1, BACE1, BACE2, BAD, BAMBI, BCAM, BCAT1, BCL2, BCL2A1, BCL2L1, BCL2L2, BCR, BICD1, BIRC2, BIRC3, BIRC5, BLK, BLM, BMP1, BMP2, BMP2K, BMP4, BMP6, BMP8A, BMP8B, BMPR1A, BMPR2, BOLA1, BOLA3, BPHL, BPI, BPNT1, BRAF, BRCA1, BRD2, BRD3, BRPF3, BRSK1, BRSK2, BSG, BST1, BST2, BTD, BTLA, BTN3A1, BTN3A2, BTN3A3, BTNL8, C1QA, C1QB, C1QC, C1QTNF6, C1R, C1RL, C1S, C2, C3, C3AR1, C4A, C4B, C4BPA, C4BPB, C5, C5AR1, C6orf120, C8G, CA11, CA13, CA14, CA2, CA4, CA6, CA8, CACNA1A, CACNA1C, CACNA1D, CACNA1E, CACNA1H, CACNA1I, CACNA2D2, CACNA2D3, CACNA2D4, CACNB2, CACNB3, CACNB4, CACNG6, CACNG8, CAD, CALCRL, CALM1, CALM2, CALM3, CALU, CAMK1, CAMK1D, CAMK2D, CAMK2G, CAMK4, CAMKK1, CAMKK2, CAPN1, CAPN2, CAPNS1, CAPZA1, CAPZA2, CARM1, CASP1, CASP2, CASP3, CASP6, CASP7, CASP8, CASP9, CAT, CATSPER1, CATSPER2, CBLN3, CBR1, CBR3, CCDC3, CCL2, CCL23, CCL25, CCL28, CCL3, CCL3L1, CCL3L3, CCL4, CCL4L1, CCL4L2, CCL5, CCL8, CCN2, CCNA1, CCNB1, CCND1, CCND2, CCND3, CCNE1, CCNE2, CCNH, CCNT1, CCR1, CCR10, CCR2, CCR3, CCR4, CCR5, CCR6, CCR7, CCR8, CCR9, CCRL2, CD101, CD109, CD14, CD151, CD160, CD163, CD163L1, CD164, CD164L2, CD177, CD180, CD1A, CD1B, CD1C, CD1D, CD1E, CD2, CD200, CD200R1, CD207, CD209, CD22, CD226, CD244, CD247, CD248, CD27, CD274, CD28, CD300A, CD300C, CD300E, CD300LB, CD300LD, CD300LF, CD302, CD320, CD33, CD34, CD36, CD37, CD38, CD3D, CD3E, CD3G, CD4, CD40, CD44, CD46, CD47, CD48, CD5, CD52, CD53, CD55, CD58, CD59, CD6, CD63, CD68, CD69, CD7, CD70, CD72, CD79B, CD81, CD82, CD83, CD84, CD86, CD8A, CD8B, CD9, CD93, CD96, CDA, CDC25A, CDC25B, CDC42, CDC42BPA, CDC42BPB, CDC42BPG, CDC7, CDCP1, CDH1, CDH13, CDH2, CDK10, CDK11A, CDK11B, CDK12, CDK13, CDK14, CDK15, CDK17, CDK18, CDK19, CDK2, CDK20, CDK3, CDK4, CDK5R1, CDK6, CDK7, CDK8, CDK9, CDKL1, CDKL3, CDKN1A, CEACAM3, CEACAM6, CEL, CELA1, CELSR1, CELSR2, CELSR3, CES1, CES2, CES4A, CETP, CFD, CFH, CGREF1, CHADL, CHEK1, CHEK2, CHGB, CHI3L1, CHI3L2, CHID1, CHIT1, CHL1, CHRFAM7A, CHRNA10, CHRNA2, CHRNB1, CHRNB2, CHRNE, CHST10, CHST11, CHST12, CHST13, CHST2, CHST8, CHSY1, CHUK, CILK1, CILP, CISD1, CKLF, CLCF1, CLCN1, CLCN2, CLCN3, CLEC10A, CLEC11A, CLEC3B, CLEC4C, CLK4, CLSTN1, CLU, CMKLR1, CNDP1, CNGA1, CNGA4, CNP, CNR1, CNR2, CNTNAP3, COCH, COL10A1, COL11A2, COL13A1, COL15A1, COL17A1, COL18A1, COL19A1, COL1A1, COL23A1, COL24A1, COL26A1, COL27A1, COL4A1, COL4A2, COL4A3, COL4A4, COL5A1, COL5A2, COL5A3, COL6A1, COL6A2, COL6A3, COL7A1, COL8A2, COL9A2, COL9A3, COLQ, COMT, COPA, COQ8A, COQ8B, CORIN, COXFA4, CPA3, CPA5, CPAMD8, CPM, CPQ, CPT1A, CPT1B, CPT2, CPXM1, CR1, CR1L, CR2, CRB2, CREG1, CRELD2, CRHR2, CRIM1, CRISP2, CRISP3, CRISPLD2, CRTAM, CRTAP, CRY2, CSF1, CSF1R, CSF2RB, CSF3R, CSK, CSNK1A1, CSNK1A1L, CSNK1D, CSNK1E, CSNK1G1, CSNK1G2, CSNK1G3, CSNK2A1, CSNK2A2, CST3, CST7, CTBS, CTDSP1, CTLA4, CTNNB1, CTRC, CTSA, CTSB, CTSC, CTSD, CTSE, CTSF, CTSG, CTSH, CTSK, CTSS, CTSW, CTSZ, CX3CR1, CXCL1, CXCL10, CXCL16, CXCL5, CXCL6, CXCL8, CXCL9, CXCR1, CXCR2, CXCR4, CXCR5, CXCR6, CYB5D2, CYB5R3, CYP11A1, CYP17A1, CYP1B1, CYP21A2, CYP24A1, CYP26B1, CYP27A1, CYP2C8, CYP2D6, CYP2E1, CYP2J2, CYP2R1, CYP2S1, CYP2U1, CYP46A1, CYP4B1, CYP4F12, CYP4F2, CYP4F22, CYP4F3, CYP4V2, CYP51A1, CYSLTR2, CYTL1, DAG1, DAGLA, DAGLB, DAPK1, DAPK2, DAPK3, DBH, DCK, DCLK2, DCPS, DCT, DDO, DDOST, DDR1, DEAF1, DEFA3, DEFA4, DERL1, DGAT1, DGCR6, DHFR, DHFR2, DHODH, DHRS1, DHRS12, DHRS13, DHRS3, DHRS4, DHRS4L2, DHRS7, DHRS7B, DHRS9, DKK2, DKK3, DLD, DLK1, DMKN, DMPK, DNAJB11, DNASE1, DNASE1L3, DNMT1, DNMT3A, DNMT3B, DNPEP, DOT1L, DPEP2, DPEP3, DPP4, DPP7, DPP8, DPP9, DPYD, DRAXIN, DRD4, DST, DSTYK, DUSP3, DUT, DYRK1A, DYRK1B, DYRK2, DYRK4, EBPL, ECE1, ECM1, ECRG4, EDAR, EDEM2, EDN1, EDN3, EEF2, EFEMP2, EFNA1, EFNA5, EFTUD2, EGF, EGFL8, EGLN1, EGLN2, EGLN3, EHMT1, EHMT2, EIF2AK1, EIF2AK2, EIF2AK3, EIF2AK4, EIF4A1, EIF4E, EIF4H, ELANE, ELOVL6, EMC10, EMID1, EMILIN2, ENC1, ENDOU, ENG, ENGASE, ENHO, ENPP1, ENPP2, ENPP3, ENPP5, ENTPD1, ENTPD6, EP300, EPAS1, EPDR1, EPHA1, EPHA10, EPHA4, EPHB1, EPHB2, EPHB3, EPHB4, EPHB6, EPHX1, EPHX2, EPOR, ERAP1, ERBB2, ERBB3, ERBIN, ERCC5, EREG, ERN1, ERO1A, ERP29, ERP44, ESAM, ESM1, ESR1, ESR2, ESRRA, EVI2B, EXTL2, F10, F11R, F12, F13A1, F2R, F2RL1, F2RL3, F5, F7, FAAH, FAM20A, FAM20C, FAM3B, FAM3C, FARS2, FAS, FASLG, FASN, FAT4, FBLN2, FBLN5, FBLN7, FBN1, FBN2, FBP1, FCAR, FCER1A, FCER2, FCGBP, FCGR1A, FCGR2A, FCGR2B, FCGR2C, FCGR3A, FCGR3B, FCGRT, FCN1, FCRL1, FCRL2, FCRL3, FCRL5, FCRL6, FCRLA, FDFT1, FDPS, FER, FES, FFAR2, FFAR3, FFAR4, FGF17, FGF2, FGF9, FGFBP2, FGFBP3, FGFR1, FGFR2, FGFR4, FGFRL1, FGL2, FGR, FKBP11, FKBP15, FKBP1A, FKBP1B, FKBP2, FKBP4, FKBP7, FKBP9, FKRP, FKTN, FLRT1, FLT1, FLT3, FLT4, FMO4, FMO5, FN1, FNDC5, FNTA, FNTB, FOLR2, FOLR3, FOS, FPGS, FPR1, FPR2, FPR3, FST, FSTL1, FSTL3, FSTL4, FUCA1, FUCA2, FURIN, FXYD2, FYN, FZD3, GAA, GABBR1, GABRD, GABRR2, GAK, GALC, GALE, GALK1, GALNS, GALNT1, GALNT2, GAN, GANAB, GANC, GAPDH, GART, GAS6, GBA1, GBA2, GCK, GCLC, GDF10, GDF11, GDF15, GDF7, GDF9, GFER, GFM1, GFM2, GFOD2, GFPT1, GGCX, GGH, GGPS1, GGT1, GGT5, GGT7, GH1, GHRL, GIPR, GLB1, GLIPR1L1, GLO1, GLP1R, GLUL, GMNN, GNAS, GNLY, GNPTG, GNRH1, GNS, GP1BA, GP5, GP9, GPA33, GPBAR1, GPC1, GPC2, GPD2, GPI, GPLD1, GPM6A, GPNMB, GPR135, GPR141, GPR146, GPR15, GPR153, GPR160, GPR161, GPR162, GPR17, GPR171, GPR18, GPR183, GPR19, GPR20, GPR25, GPR27, GPR3, GPR35, GPR42, GPR55, GPR65, GPR68, GPR75, GPR83, GPR84, GPR85, GPX1, GPX2, GPX3, GPX4, GPX7, GREM2, GRIK1, GRIK3, GRIK4, GRIN2D, GRIN3A, GRIN3B, GRK3, GRK4, GRK5, GRK6, GRK7, GRM2, GRN, GSK3B, GSN, GSR, GSS, GSTA4, GSTCD, GSTK1, GSTM1, GSTM2, GSTM3, GSTM4, GSTM5, GSTO1, GSTO2, GSTT1, GSTZ1, GUCY1A1, GUCY2C, GUCY2D, GUSB, GYPA, GYPB, GYPC, GYPE, GZMA, GZMB, GZMH, GZMK, GZMM, H1-0, H1-2, H1-4, H3-3A, H3-3B, H3C2, H3C4, H3C6, H4C12, H4C16, H4C5, H4C8, H6PD, HABP4, HAGH, HAPLN3, HBEGF, HCAR1, HCAR2, HCAR3, HCK, HCN3, HDAC1, HDAC10, HDAC11, HDAC3, HDAC4, HDAC7, HDGF, HEBP1, HEXA, HFE, HGF, HIF1A, HILPDA, HIPK1, HIPK2, HIPK3, HKDC1, HLA-A, HLA-B, HLA-C, HLA-DOB, HLA-DPA1, HLA-DPB1, HLA-DQA2, HLA-DRA, HLA-DRB1, HLA-DRB5, HLA-G, HLCS, HMGB1, HMGCR, HMOX1, HNMT, HNRNPA1, HP, HPD, HPGD, HPSE, HPX, HRAS, HRH1, HRH4, HS3ST1, HSD17B1, HSD17B11, HSD17B14, HSD17B3, HSD17B7, HSD3B7, HSP90AA1, HSP90AB1, HSP90B1, HSPA1B, HSPA5, HSPB1, HSPG2, HSPH1, HTR3A, HTR3B, HTR6, HTRA1, HTRA3, HTRA4, HTT, HYAL3, IARS1, ICAM1, ICAM2, ICAM3, ICMT, ICOS, ICOSLG, IDO1, IFI30, IFIT1, IFITM1, IFNAR1, IFNAR2, IFNG, IFNGR1, IFNGR2, IFNL1, IGF1R, IGF2, IGF2R, IGFALS, IGFBP2, IGFBP3, IGFBP4, IGFBP6, IGFBP7, IGLL1, IGLL5, IGSF11, IGSF8, IK, IKBKB, IKBKE, IL10, IL10RA, IL10RB, IL11RA, IL12A, IL12RB1, IL12RB2, IL15, IL15RA, IL16, IL17D, IL17RA, IL17RB, IL17RC, IL17RE, IL18, IL18BP, IL18R1, IL18RAP, IL1B, IL1R1, IL1R2, IL1RAP, IL1RN, IL20RB, IL21R, IL23A, IL24, IL27, IL2RA, IL2RB, IL31RA, IL32, IL33R, IL34, IL4, IL40, IL4I1, IL4R, IL6, IL6R, IL6ST, IL7, IL7R, ILK, IMPA1, IMPA2, IMPDH1, IMPDH2, IMPG2, INHBB, INSL3, INSR, IRAK2, IRAK3, IRAK4, ISG15, ITGA1, ITGA10, ITGA2, ITGA3, ITGA4, ITGA5, ITGA6, ITGA7, ITGA9, ITGAD, ITGAE, ITGAL, ITGAM, ITGAV, ITGAX, ITGB1, ITGB2, ITGB3, ITGB5, ITGB7, ITIH2, ITIH3, ITIH4, ITK, ITLN1, ITM2B, ITPR1, ITPR2, ITPR3, IVNS1ABP, JAG1, JAK1, JAK2, JAK3, JAM2, JAM3, JAML, JUN, KALRN, KARS1, KAT2B, KBTBD11, KBTBD2, KBTBD7, KBTBD8, KCNA2, KCNA3, KCNA6, KCNB1, KCNC3, KCNC4, KCNE1, KCNG1, KCNG2, KCNH2, KCNH3, KCNH8, KCNJ10, KCNJ11, KCNJ12, KCNJ15, KCNJ2, KCNK13, KCNK17, KCNK5, KCNK6, KCNK7, KCNMA1, KCNN3, KCNN4, KCNQ1, KCNQ4, KCNQ5, KCNS1, KCNT1, KDM1A, KDM1B, KDM4A, KDM4C, KDSR, KEAP1, KHK, KIF11, KIR2DL1, KIR2DL3, KIR2DL4, KIR2DS4, KIR3DL1, KIR3DL2, KISS1R, KL, KLF5, KLHL12, KLHL17, KLHL18, KLHL2, KLHL20, KLHL21, KLHL22, KLHL23, KLHL24, KLHL25, KLHL26, KLHL27, KLHL28, KLHL29, KLHL3, KLHL30, KLHL32, KLHL33, KLHL35, KLHL36, KLHL5, KLHL6, KLHL7, KLHL8, KLHL9, KLK1, KLK14, KLKB1, KLRB1, KLRC1, KLRC2, KLRD1, KLRK1, KMO, KRT18, KSR1, KYNU, L3MBTL1, LACTB, LAD1, LAG3, LAIR1, LAIR2, LAMA2, LAMA5, LAMB2, LAMB3, LAMC1, LAMC3, LAMP3, LAP3, LARS1, LATS2, LCAT, LCN2, LCN8, LDHA, LDHB, LDLR, LEAP2, LEFTY1, LEP, LEPR, LGALS1, LGALS3, LGALS3BP, LGALS8, LGALS9, LGMN, LGR4, LGR6, LIG1, LILRA1, LILRA2, LILRA3, LILRA4, LILRA5, LILRA6, LILRB1, LILRB2, LILRB4, LILRB5, LIMK1, LIMK2, LINGO2, LIPA, LIPC, LIPE, LIPH, LIPM, LIPN, LMAN1, LMCD1, LMNA, LMTK1, LMTK2, LMTK3, LNPEP, LOX, LOXL2, LOXL3, LPAR1, LPAR2, LPAR3, LPAR5, LPAR6, LPL, LRG1, LRP1, LRP8, LRPAP1, LRRC4, LRRC4B, LRRK1, LRRK2, LRRN1, LRRN3, LSS, LTA, LTA4H, LTB, LTB4R, LTB4R2, LTBP2, LTBP3, LTBP4, LTBR, LTF, LY75, LY86, LY9, LY96, LYG1, LYN, LYPD5, LYZ, M6PR, MADCAM1, MAG, MAK, MAN1B1, MAN2B1, MANBA, MANF, MAP2K1, MAP2K2, MAP2K3, MAP2K4, MAP2K5, MAP3K1, MAP3K10, MAP3K11, MAP3K12, MAP3K13, MAP3K14, MAP3K2, MAP3K3, MAP3K4, MAP3K5, MAP3K6, MAP3K7, MAP3K8, MAP3K9, MAP4K1, MAP4K2, MAP4K4, MAP4K5, MAPK1, MAPK11, MAPK13, MAPK14, MAPK3, MAPK6, MAPK7, MAPK8, MAPK9, MAPKAPK2, MAPKAPK3, MAPKAPK5, MAPT, MARK2, MARK3, MARK4, MASP2, MAST2, MAST3, MAST4, MASTL, MATK, MATN2, MBNL1, MBTPS1, MC1R, MCHR1, MCL1, MCOLN1, MCOLN2, MCOLN3, MDM2, ME1, MELTF, MERTK, METAP1, METAP2, METRN, MFAP1, MFGE8, MFNG, MGAM, MGAT4A, MGLL, MGMT, MGP, MGST1, MGST2, MGST3, MIF, MINK1, MINPP1, MITF, MKNK1, MKNK2, MLKL, MLX, MLYCD, MME, MMEL1, MMP1, MMP11, MMP14, MMP15, MMP17, MMP19, MMP24, MMP25, MMP28, MMP9, MMRN1, MMRN2, MOK, MPI, MPL, MPO, MPZ, MPZL3, MR1, MRGPRE, MS4A1, MSLN, MSR1, MST1, MTAP, MTOR, MUC1, MUC16, MUC4, MUC6, MVD, MYDGF, MYLK, MYLK4, MYO3B, NAAA, NAALAD2, NAE1, NAGA, NAGLU, NAMPT, NAPSA, NAT1, NAXE, NBL1, NCAM1, NCEH1, NCOA3, NCOR2, NCR1, NCR3, NCSTN, NDFIP1, NECTIN1, NECTIN2, NECTIN3, NEGR1, NEK1, NEK10, NEK11, NEK3, NEK4, NEK6, NEK7, NEK8, NEK9, NELL2, NENF, NETO2, NEU1, NFKB1, NFKBIA, NGFR, NID1, NID2, NISCH, NKTR, NLGN2, NLRP3, NMB, NMT1, NMUR1, NOD1, NOD2, NODAL, NOG, NOS2, NOS3, NOTCH1, NOTCH2, NOTCH4, NPC1, NPPA, NPTX2, NQO1, NQO2, NR1D1, NR1D2, NR1H2, NR1H3, NR1I2, NR1I3, NR2C1, NR2C2, NR2F6, NR3C1, NR3C2, NR4A2, NR6A1, NRBP1, NRG1, NRP1, NRXN1, NT5E, NTN1, NTNG1, NTSR1, NUAK1, NUAK2, NUCB1, NUCB2, NUP210, NUP62, OAS1, OBSCN, OCLN, ODC1, OGA, OLFM4, OLFML1, OLFML2A, OLFML2B, OLR1, OMG, OPN1SW, OPN3, OPRL1, ORM1, ORM2, OVCH1, OVGP1, OXER1, OXSR1, OXTR, P2RX1, P2RX4, P2RX5, P2RX6, P2RX7, P2RY1, P2RY12, P2RY13, P2RY14, P2RY2, P2RY6, P3H1, P4HTM, PAK1, PAK2, PAK4, PAK6, PAM, PAOX, PARM1, PARP1, PARP2, PARP3, PARP4, PASK, PCOLCE, PCOLCE2, PCSK5, PCSK6, PCSK7, PCYOX1, PCYOX1L, PDCD1, PDCD1LG2, PDCD4, PDE1B, PDE2A, PDE3B, PDE4A, PDE4B, PDE4D, PDE5A, PDE6B, PDE6C, PDE6D, PDE6G, PDE6H, PDE7A, PDE7B, PDE8A, PDE8B, PDE9A, PDF, PDGFA, PDGFB, PDGFC, PDGFD, PDIA3, PDIA6, PDK1, PDZD2, PEAK1, PEPD, PF4, PF4V1, PGD, PGF, PGGT1B, PGLYRP1, PGLYRP2, PHKG1, PHKG2, PHOSPHO1, PI16, PI3, PIGF, PIGK, PIGT, PIK3C2A, PIK3C2B, PIK3C3, PIK3CA, PIK3CB, PIK3CD, PIK3CG, PIK3IP1, PIK3R1, PIK3R4, PIM1, PIM3, PIN1, PINK1, PIP4K2B, PIP4K2C, PIP5K1A, PIP5K1C, PKD2, PKD2L1, PKD2L2, PKN1, PKN3, PLA2G12A, PLA2G15, PLA2G2C, PLA2G4A, PLA2G4B, PLA2G6, PLA2G7, PLAA, PLAT, PLAU, PLAUR, PLBD1, PLBD2, PLCG2, PLD1, PLD2, PLEK, PLGLB1, PLGLB2, PLIN2, PLK1, PLK2, PLK3, PLOD1, PLSCR1, PLTP, PLXNB1, PLXNC1, PMEL, PMP22, PNMT, PNP, PODN, POGLUT1, POLB, POLD1, POLE, POMC, PON2, POR, PPARA, PPARD, PPARG, PPAT, PPIA, PPIB, PPID, PPIE, PPIF, PPIG, PPIH, PPIL1, PPIL2, PPIL3, PPIL6, PPM1B, PPME1, PPOX, PPP1CA, PPP3CA, PPP5C, PPT1, PPWD1, PRADC1, PRB3, PRCP, PREP, PRF1, PRG4, PRKAA1, PRKAB1, PRKCA, PRKCB, PRKCD, PRKCE, PRKCH, PRKCI, PRKCQ, PRKCSH, PRKCZ, PRKD1, PRKD2, PRKD3, PRKG1, PRKG2, PRLR, PRMT3, PRNP, PROC, PROCR, PROK2, PROS1, PROZ, PRP4K, PRPF4, PRR29, PRR4, PRRT3, PRSS1, PRSS22, PRSS3, PRSS33, PRSS36, PRSS53, PRTN3, PSAP, PSEN1, PSEN2, PSENEN, PSMA2, PSMA4, PSMA6, PSMA7, PSMB1, PSMB10, PSMB11, PSMB2, PSMB3, PSMB4, PSMB5, PSMB6, PSMB7, PSMB8, PSMB9, PSMG3, PSPN, PTAFR, PTGDR, PTGDR2, PTGDS, PTGER2, PTGER4, PTGES, PTGFR, PTGFRN, PTGIR, PTGS1, PTGS2, PTH2R, PTK2, PTK2B, PTK6, PTK7, PTP4A1, PTP4A2, PTPN1, PTPN11, PTPN12, PTPN13, PTPN2, PTPN22, PTPN7, PTPRA, PTPRB, PTPRC, PTPRF, PTPRG, PTPRJ, PTPRN, PTPRS, PTX3, PVR, PXDN, PXDNL, PYGL, PZP, QDPR, QPCT, QSOX1, QSOX2, RAB35, RAD51, RAF1, RAMP1, RAMP3, RANBP2, RARA, RARB, RARG, RASGRP3, RB1, RBBP9, RCE1, RECQL, REG4, RELA, RELT, RET, RETN, REV3L, RGS12, RHCE, RHD, RIOK1, RIOK2, RIOK3, RIPK1, RIPK2, RIPK3, RIPK4, RLN1, RLN2, RNASE1, RNASE2, RNASE3, RNASE6, RNASEH1, RNASET2, RNLS, RNPEP, ROCK1, ROCK2, ROR1, ROR2, RORA, RORC, RPN1, RPN2, RPS6KA1, RPS6KA2, RPS6KA4, RPS6KA5, RPS6KB1, RPS6KB2, RPS6KL1, RRM1, RRM2B, RSPO4, RTN3, RTN4, RTN4R, RTN4RL1, RXFP2, RXRA, RYK, RYR1, RYR2, S100A12, S100A13, S100A8, S100A9, S100B, S1PR1, S1PR2, S1PR3, S1PR4, S1PR5, SAE1, SAMD1, SARAF, SBK1, SCARB1, SCD, SCD5, SCG5, SCGB1C1, SCGB3A1, SCGB3A2, SCN2B, SCN3A, SCN4A, SCN5A, SCN8A, SCN9A, SCNN1A, SCNN1D, SCP2, SCPEP1, SDC2, SDC4, SDR42E1, SECTM1, SELENOP, SELENOS, SELL, SELP, SELPLG, SEMA3A, SEMA3C, SEMA4B, SEMA4D, SEMA6B, SEMG1, SENP6, SENP7, SERPINA1, SERPINB1, SERPINB10, SERPINB2, SERPINB6, SERPINB8, SERPINB9, SERPINC1, SERPINE1, SERPINE2, SERPINF1, SERPINF2, SERPING1, SERPINI1, SF3B3, SFN, SFRP1, SFRP2, SFRP5, SFTPB, SFTPD, SGK1, SGK3, SGSH, SHISA2, SIAE, SIDT2, SIGLEC10, SIGLEC11, SIGLEC12, SIGLEC5, SIGLEC6, SIGLEC7, SIGLEC9, SIGMAR1, SIK1, SIK2, SIK3, SIRPA, SIRPB1, SIRPG, SIRT1, SIRT2, SIRT3, SLAMF1, SLAMF6, SLAMF7, SLAMF8, SLC11A2, SLC12A1, SLC12A2, SLC12A3, SLC12A4, SLC12A6, SLC12A7, SLC12A9, SLC15A2, SLC16A1, SLC18A1, SLC18A2, SLC19A1, SLC1A3, SLC1A7, SLC22A1, SLC22A14, SLC22A15, SLC22A16, SLC22A17, SLC22A3, SLC22A31, SLC22A4, SLC22A5, SLC24A1, SLC27A1, SLC27A4, SLC28A3, SLC29A1, SLC29A2, SLC29A3, SLC2A1, SLC2A4, SLC2A5, SLC39A6, SLC3A2, SLC40A1, SLC41A2, SLC44A1, SLC47A1, SLC4A1, SLC5A10, SLC5A11, SLC5A2, SLC5A3, SLC5A6, SLC5A9, SLC67A1, SLC6A12, SLC6A13, SLC6A16, SLC6A19, SLC6A20, SLC6A6, SLC6A9, SLC7A5, SLC7A7, SLC7A8, SLC9A1, SLC9A3, SLCO3A1, SLCO4A1, SLCO4C1, SLCO5A1, SLK, SLPI, SMAD3, SMC3, SMG1, SMN2, SMO, SMPD1, SMPD2, SMPDL3A, SMPDL3B, SNAP23, SNAP29, SNCA, SNRK, SOAT1, SOAT2, SOD1, SOD2, SORD, SPACA3, SPARC, SPEG, SPHK1, SPINK2, SPINT1, SPINT2, SPN, SPOCK1, SPOCK2, SPON2, SPP1, SPX, SQLE, SRC, SRD5A1, SRD5A3, SRGN, SRM, SRPK1, SRPK2, SSR1, SSTR3, ST14, ST3GAL1, ST3GAL2, ST3GAL3, ST3GAL4, ST6GAL1, STAT1, STAT3, STAT5A, STAT5B, STAT6, STIM2, STK10, STK11, STK17A, STK17B, STK24, STK25, STK3, STK32B, STK32C, STK33, STK35, STK36, STK38, STK38L, STK39, STK4, STK40, STKLD1, STX1A, STYK1, SUCNR1, SULT1A1, SULT1A2, SULT1B1, SULT2B1, SUMF1, SV2A, SYK, SYT15, TAB1, TAC3, TAC4, TACR2, TAF1A, TAFA1, TAOK3, TAPBPL, TARS1, TAS1R3, TBK1, TBXA2R, TBXAS1, TCN1, TCN2, TDP1, TEC, TECTA, TEK, TESK1, TESK2, TEX101, TEX14, TF, TFF3, TFPI, TFRC, TG, TGFA, TGFB2, TGFB3, TGFBI, TGFBR1, TGFBR2, TGFBR3, TGM1, TGM2, TGM3, THBD, THBS1, THBS2, THBS3, THBS4, THNSL2, THRA, THRB, TIE1, TIMP2, TIMP3, TK1, TK2, TKT, TLK1, TLR1, TLR10, TLR2, TLR3, TLR4, TLR5, TLR6, TLR9, TM2D1, TM4SF1, TMED1, TMED10, TMED9, TMEM123, TMEM9B, TMIGD2, TNF, TNFAIP2, TNFAIP6, TNFRSF10A, TNFRSF10B, TNFRSF10C, TNFRSF10D, TNFRSF11A, TNFRSF13B, TNFRSF13C, TNFRSF14, TNFRSF17, TNFRSF18, TNFRSF19, TNFRSF1A, TNFRSF1B, TNFRSF21, TNFRSF25, TNFRSF4, TNFRSF8, TNFRSF9, TNFSF10, TNFSF12, TNFSF13, TNFSF13B, TNFSF14, TNFSF4, TNFSF8, TNIK, TNK1, TNK2, TNKS, TNKS2, TNNC1, TNXB, TOP1MT, TOP2B, TOR2A, TP53, TPBG, TPCN1, TPCN2, TPH1, TPMT, TPO, TPP1, TPSAB1, TPSD1, TRAP1, TREM1, TRIB3, TRIO, TRPC1, TRPC3, TRPC6, TRPM2, TRPM4, TRPM6, TRPM7, TRPV1, TRPV2, TRPV3, TRPV4, TRPV5, TRPV6, TSG101, TSHR, TSPEAR, TSPO, TSSK4, TSSK6, TTBK2, TTK, TTL, TTN, TUB, TUBA1A, TUBA1B, TUBA1C, TUBA4A, TUBB, TUBB1, TUBB2A, TUBB2B, TUBB4A, TUBB6, TUBD1, TUBE1, TUBG2, TUFT1, TULP2, TULP3, TWSG1, TXK, TXN, TXNDC12, TXNRD1, TXNRD2, TXNRD3, TYK2, TYMP, TYMS, UBA2, UBA6, UBE2N, UCHL1, UCHL3, UGCG, UGGT1, UGT2B11, UGT2B17, UGT2B28, UGT8, UHMK1, ULBP2, ULK1, ULK2, ULK3, ULK4, UMPS, UPK3A, UPP1, UQCC3, USP47, USP7, UTP11, UTS2, VAMP1, VAMP2, VAMP8, VASH1, VCAM1, VCAN, VCL, VCP, VDR, VEGFA, VEGFB, VIM, VIPR1, VIPR2, VIT, VKORC1, VKORC1L1, VMO1, VN1R1, VPREB1, VRK1, VRK2, VSIG2, VSIR, VSTM1, VWF, WDR1, WDR5, WEE1, WFIKKN1, WNK1, WNK2, WNT10A, WNT10B, WNT11, WNT16, WNT3, WNT5B, WNT7A, XBP1, XCL1, XCL2, XCR1, XYLT1, YARS1, YES1, YWHAG, ZAP70, ZP3
Column: 12672_2025_3468_MOESM1_ESM.xlsx-Table_S9-Table_S9_Results_of_MR_analysis_between_druggable_genes_eQTLs_and_CrNEN

Genes (10): CD8A, HP, ITGAL, KCNK17, KLHL3, RAMP3, SCN9A, SERPINA1, STK17A, TREM1
Column: 12672_2025_3468_MOESM1_ESM.xlsx-Table_S10-Table_S10_Results_of_colocalization_analysis_between_TREM1_eQTLs_and_CrNEN

Paper: PMC12478325 (part 2 of 2)
